Paper: PMC7494777
Source: Rummagene, which extracts columns of genes from supplementary tables. Genes are given as human symbols even where the study used another organism, and not in the table's order.

Column: 41416_2020_952_MOESM4_ESM.docx-0-Gene
Caption: for siRNA transfection, RNA isolation, quantitative reverse transcription-PCR (qRT-PCR) and qPCR are provided in **Supplementary Material**  Supplementary Material
Genes (5): YES1, TYMS, ENOSF1, CLUL1, SRC

Column: 41416_2020_952_MOESM4_ESM.docx-1-Gene
Caption: for siRNA transfection, RNA isolation, quantitative reverse transcription-PCR (qRT-PCR) and qPCR are provided in **Supplementary Material**  Supplementary Material
Genes (15): GAPDH, FYN, YES1, BLK, FGR, COLEC12, SRC, ENOSF1, CETN1, THOC1, HCK, LYN, CLUL1, TYMS, ADCYAP1

Column: 41416_2020_952_MOESM4_ESM.docx-2-Gene
Caption: for siRNA transfection, RNA isolation, quantitative reverse transcription-PCR (qRT-PCR) and qPCR are provided in **Supplementary Material**  Supplementary Material
Genes (21): RAB31, PPP4R1, TGIF1, CETN1, LAMA1, MTCL1, PIK3C3, ADCYAP1, THOC1, TUBB6, ENOSF1, MAPK4, USP14, METTL4, TYMS, YES1, ROCK1, COLEC12, PTPN2, PTPRM, CLUL1
